Paper: PMC12470143
Source: Rummagene, which extracts columns of genes from supplementary tables. Genes are given as human symbols even where the study used another organism, and not in the table's order.

Column: genes-16-01056.nxml-Table_2-Gene; genes-16-01056.nxml-Table_3-Female; genes-16-01056.nxml-Table_3-Male; genes-16-01056.nxml-Table_3-Nestlings; genes-16-01056.nxml-Table_4-Genes
Genes (6): ACTB, B2M, RPL4, RPS2, SDHA, UBE2G2
